Paper: PMC11882776 (part 13 of 14)
Source: Rummagene, which extracts columns of genes from supplementary tables. Genes are given as human symbols even where the study used another organism, and not in the table's order.

Column: 41598_2025_89760_MOESM4_ESM.xlsx-cDC1-gene
Genes (842): MAP4K1 FZD3 MELTF HCK ST3GAL5 NCKAP5 NAAA INPP5D AP1B1 PLEKHG4B REC8 PPP1R9B AIM2 CBFA2T3 CD38 TRIM36 VIM DPYSL2 PAQR8 XCR1 SERPINB9 PIGZ ZNF366 EBF4 ALS2CL SYK LYN HACD4 SGK3 PIK3R6 METRNL NFAT5 FMNL1 C1orf21 SLC1A5 SH2B3 RFTN1 DDIT4 NABP1 ARPC2 ITGB7 IFT20 ELL2 ARHGAP22 PLEK S100A16 RMI2 ZFP36L2 DPP4 TMSB4X C1orf54 CD48 CCND1 STING1 ORMDL3 CRYBG3 APOL2 NUBPL MYO1F DSP GPER1 DNASE1L3 C9orf72 FMNL2 CD82 RUSF1 KLHL2 INF2 CDCP1 CCNJ ANXA1 LPCAT2 SLC43A2 TYMP MMP25 SNX20 KRT5 AP1S3 MYO7B SLC24A4 RIPOR1 FBXO17 SERINC5 SUSD6 RGS18 BID SPNS1 CADM1 BATF3 VPS13C SYNGR2 CYTH4 FLT3 SNX10 RUBCNL ETV6 SULF2 SLC3A2 AP1S2 CAMKK2 RBPJ APOBR RNF130 ATOSB ICAM1 CTNNBL1 SLAMF8 RPE CD40 RGL2 IRAK2 ENPP1 ELOVL5 UVRAG PGLS MAP2K6 DYSF RAVER2 NME4 SYNE3 FNBP1 MYLK SYNE2 FARS2 GBP2 IRF5 NDRG1 DOCK2 CPQ FOXN2 TAP2 ENTPD1 RNF213 ABCF2 LAMP1 SLC8A1 ST3GAL2 KIAA0930 AKNA GSTK1 WDR47 IGFBP7 PIK3R5 FKBP15 TLR6 DHTKD1 ACP3 GSAP TGFBI CCDC126 TLR3 SEPTIN6 CKLF IDH3A FAM20C GCSAM CD83 FLVCR1 C6orf132 NBEAL2 ROGDI RCBTB1 NFKBID OBSCN VCAM1 TSPAN15 ZNF641 PPT1 BTK SEMA4A SERPINB5 FUCA1 IRF8 SELPLG MARCHF8 MAP3K8 ARPIN PLCB2 TLR1 CLEC12A IKZF3 TMEM229B ABI3 GAS2L3 NUP210 BCL2L11 IDO2 TIFAB ZEB2 ARHGAP31 CNN2 THEMIS2 ALDH2 SPECC1 YPEL3 GPR137B TMEM106A CEP131 RFXAP CD74 DLGAP4 TMEM97 TLR10 CPPED1 GDPD5 MS4A6A PRMT2 ADM BCL11A SFN FHOD1 DSG3 PPA1 CCSER1 CLEC7A CD9 PTPN7 FZD2 KCNC3 PRKAR1A TREML2 MAPK1 DIPK1A HSH2D TLR8 LONRF1 FOXO3 GPR31 BCL9L CCNG2 INPP5F ARHGEF10L NPC1 NLRC5 NSMF MTMR10 VSIR ZNF296 KDM7A FAH CUEDC1 CTTN CEP164 SLC9A9 GNB2 RUFY3 VEGFA PHF11 GCA GTF2H1 FAM221A GNG7 TVP23A NAALADL1 PNMA1 PICALM ZMYND15 TRABD DOCK10 PTTG1IP MYADM FES TAP1 YIF1B P2RY6 GALNT7 LSR NOTCH3 AP1G2 KIF16B KCNMB1 DMWD RAB30 GNAQ TTYH2 PPIB S100A6 NUP42 PKP1 DOCK7 ACTR3 CNDP2 CD24 SNX30 SLC46A3 ELF3 OPTN TRERF1 EDEM1 PTK2B NT5DC3 RAB7B TNF GPR35 ITGA4 MCOLN2 TRAK1 SPPL3 MSRB1 WDR41 VASH1 S100B ARRDC5 SEPTIN11 PLEKHA2 REPIN1 ROCK1 HPS5 EHBP1L1 CORO7 VAV3 ATG16L1 CALHM6 USP45 IDO1 SLCO5A1 ZNF516 ST7 G3BP2 PTPRF SNAP23 EFHD2 CYYR1 SH3BP1 WARS1 NOP2 MFNG RUNX1 ACSS2 ARHGEF6 LPGAT1 LAG3 MNDA ATAD2B ANPEP CUX1 PLEKHG3 ZBTB10 DSE PLEKHA5 AFF3 DCLK2 ACAA1 PLCG1 SERTAD3 TSPAN14 MRTFA CD226 CCDC69 SUSD3 SCARF1 MAF ATG3 DMD VPS37B PPM1J NIBAN1 MLLT6 PMM1 OTULINL PSTPIP1 RAB11FIP1 STX12 FARP2 NECTIN4 C10orf105 PTPN2 PLXNC1 GNAO1 CLDN7 GBP5 TMEM273 HPS1 DUSP18 S100A2 ANKRD44 AGPAT1 NAA40 SLC31A2 TYK2 PPM1M ZBTB48 OS9 SMCO4 KCNK6 FAM117B RIPOR2 PRKAR2B ACTN1 GPR132 RAB11FIP4 PAK1 ZNF462 SYMPK RASGRP2 RASSF2 JAG1 ROR1 CCDC88A GPR160 CXCR3 WDFY4 JAK2 ABR TNFAIP2 HAVCR2 ROBO1 P2RY10 CD37 QPCT SLC2A4RG FBXO27 WDR81 ADISSP RAB15 IKBKE ARSB CIMAP1B CLEC9A ALOX5AP ABCC5 ADAM8 MAGEF1 SNX3 AOAH HSDL2 CAT TMEM260 IRF6 BACH1 SHTN1 CSRP1 SH3BP4 RAB29 ITPR3 SPI1 NFATC2 GNB4 FHIP1B CBL PLCD1 PXN AIF1 DESI1 MCL1 FAAH CBX6 RIN3 PRDM1 PTPRE UCP2 SLC25A29 ITGB2 GAS7 LIMD2 MAPK13 BLOC1S6 DNASE1L1 LYRM4 SERPINB1 CD86 PON2 FGR SAT1 CCDC12 PPM1H FCRL6 CDK2AP2 LYST LPP SERPINB6 SLC12A7 NAV1 KRT6A EP300 ADA2 DCTPP1 NAGS SLC41A2 DTD2 IQCE VAC14 TPP1 SNX22 PALM2AKAP2 GRN FKBP1B NEDD9 OSBPL9 SPG21 CD44 LACC1 CD84 IL2RB MPEG1 ANO10 TRIO SLC9A7 LGALS9 UNC119 GLB1 TNIK HCLS1 PDPK1 GLIPR1 CPNE3 ACER3 VHL B3GNT7 GPNMB CSF2RB PLEKHO2 HTT ZBTB46 C19orf38 BTBD19 APOL3 PACC1 SLC44A2 ADAP2 LDLRAD4 PTGES2 FNIP2 DENND5A DIPK2A BASP1 CTSZ ERAP2 CST3 HNRNPLL MVP PTPN22 GPR141 STARD8 RFX5 LAP3 SH3TC1 KIAA1958 NAGA DBNL AKAP6 BTN2A2 CAMK2D ARRB1 TBX19 RAB4B VMO1 MYO9B DAPK1 TBKBP1 CCND2 PACSIN2 ABLIM1 KLHL5 LGALS2 PDE1B NFAM1 ZCCHC24 C1orf162 CIITA MGST2 CPVL SLC12A4 ACSL5 SAMHD1 CNPPD1 SCIMP SLAMF7 GNG10 SH2B2 GRAMD2B LGALS3BP DISC1 OSBPL3 MAP4K3 RMI1 CD80 SEMA4D NEGR1 MCUR1 PIK3IP1 CFP TMEM86B KDM2B NSMAF TPMT RNH1 ZMIZ2 PARVG IRAG2 NDRG2 TC2N CDKN2A RFX3 FGD6 ITM2B SCPEP1 MED25 PADI2 PTCD2 KCTD12 LCP1 FCGRT S100A4 GPR65 PLEKHM3 ASAP1 OXSR1 THBD KAT2B MYCL ZNF711 PRCP SEPTIN3 DYNC1LI1 NCKAP5L RAB32 EVI2A RELT LIMA1 MAP3K14 ADCY7 CDK2AP1 FRY B4GALT4 STX3 RNASET2 CLCN4 TET2 ZNF710 CLNK RHPN1 MMP14 TSPAN33 IL6R HOOK3 FERMT3 OGFR ITGA6 ST8SIA4 SIGLEC10 HDAC9 STK32C SLC66A1 IFNGR2 ARHGAP45 LY75 CIC SPN RGS19 ZNF707 CYRIA CHPT1 ADAM28 ARPC1B SCRN1 JUN PLPP1 KDM1B LSP1 SLC7A6 RHOF PLBD2 APOL6 SLC25A35 FGL2 NCALD GLUL ASPHD2 SLC17A9 LRRK2 ARHGAP30 FUT8 PPFIBP1 MYD88 CYB5R3 RAC2 PERP PLCG2 TNFRSF25 TSPAN13 MARCHF1 TMUB2 TFCP2L1 MTMR14 ATP6V0A2 NAGK PLOD3 FCHO1 ITGAL LRP1 BCL2A1 LSM6 TPK1 CCDC6 DNAJC15 CCDC88B ADGRG6 PTK2 PSME2 MFSD1 ZYX CSF2RA SCML1 TMEM50B ICAM3 NCKAP1L PALD1 RGCC FGD2 PDE4B SERPINF2 CXCL16 FAM135A CLASP2 CD72 TBC1D9 UNC93B1 COL7A1 MAN2B1 LRRK1 DENND1B ANXA6 IL32 BTG1 MYO9A CYP2E1 BTLA ZNF362 NDFIP2 NET1 LY86 LAD1 DOCK5 ITGAX TMEM243 LYZ SEMA7A CYP2S1 RPH3AL FXYD3 AXL NRROS SLC12A9 DOK2 CNTLN TRPV2 SERPINF1 CLIC2 ENSA ADAM19 HSPB1 GRK3 M6PR EPPK1 EMP1 DSC2 P2RY14 EMP2 TRIM22 SFT2D2 GPT2 PIK3CG ENO2 SLCO3A1 ELMO1 CYRIB SGPP1 MACROH2A1 DNMT3A PITPNA NHERF1 ZDHHC17 SCO2 PLEKHG5 N4BP2 TIGAR PIK3CB SRC CTSB SNX8 GNA15 RGS10 AP3M2 BCL6 LFNG PDLIM7 DAPP1 FBXO41 CNR2 PLEKHO1 TOMM34 SLC25A33 ZNF467 CCDC112 XAF1 QTGAL PARM1 THRB CEP170 MTERF2 AUTS2 LDLRAD3 ITPRIPL1 DSC3 FCHSD2 SPATS2 TSPOAP1 SEC24D SPNS3 DGAT2 CORO1A CAP1 STT3A MVB12B CD109 SMO MYEF2 LYL1 VDR RP2 MTCL2 MICAL1 SLC4A3 SKI PPP1R13L ID2 EEIG2 GPAT3 LGALS8 CD93 PLEKHB2 MRC2 JUP SIRAL2 GDI2 CFLAR KLHL6 COTL1 APOL4 UPF2 FAR1

Column: 41598_2025_89760_MOESM4_ESM.xlsx-cDC2-gene
Genes (1622): LILRA5 SEMA4A DRAP1 IRF4 PLBD2 KRT19 MYDGF FADS1 SHKBP1 ARF3 LFNG TLR8 TM6SF1 RNF144B ADA2 OS9 GPR35 CSAD GPAT3 PEA15 CBL OLR1 FANCA PPARD CASZ1 TMEM123 IDH2 ZFAND2A GNB1 TCOF1 INAFM2 RELB TMEM86A IGSF6 ADAP1 KRT15 SIGLEC14 HAPLN3 MBOAT1 QPCT BAZ1A RBPJ ACTN4 RIPOR1 CMTM3 CCDC88C NLRC4 CBX6 PRXL2A PRKCB CD58 VAMP3 MYD88 PLXNB2 UBE2E1 ETS2 LPCAT2 INPP5D AP3D1 GPR132 CLCN5 SPINT2 YIF1B AP2S1 LOXL3 CEBPA ESYT1 ARAP1 TGFBI DLGAP4 JAML STX7 BICD1 FCGR2A DAGLB EPHX1 IFITM2 FAM89B RGS10 ADPGK TNFSF12 RAB5A SMAD7 DOCK5 FOXN3 SLC16A3 ARL6IP5 PHC2 EIF4A1 NOTCH3 TRIM29 GRK2 FLOT1 RHCG RNPEP SH3PXD2A OSBPL8 PIM3 ADGRG1 PXDC1 RTN4 ARPIN MYOF CDK5RAP2 ERRFI1 EGLN3 LILRB2 ADCY7 HYOU1 SUSD1 USP12 LIMK1 PSEN1 G0S2 ALS2CL SYNE2 RALA S100A4 SOX4 GBP1 MUC1 IRAG2 PTPN6 RAB31 SLC12A7 CD86 JADE2 PTPN18 ROGDI CYRIA BICDL1 S100A2 RNF19A TSPAN33 RABGAP1L TUFT1 EPPK1 CEBPD CROCC CTSZ CD1C CREG1 STK39 SLC7A7 PRKD2 ELOVL1 FLT1 SERTAD3 CENPM PRKAG1 BCL9L GPR160 ZNF641 IL7R CBLB SHTN1 SIGLEC5 LAPTM5 KIAA1217 LGALS2 MTHFR RILP PNPLA6 MOB1A WDR81 PARVG PCBP1 PRPF3 IKBKB MAML3 CD3E MSRA IFNGR2 SLC44A2 PATJ SECTM1 MTMR14 SPECC1 DAZAP2 TWF2 SNAP23 CBX7 NPC2 CALHM6 SNX17 RAD51B COXFA4 CDK2AP1 LRRC59 TFRC NUBP1 MNDA SERPINF2 DOCK2 MAF TMEM127 KCTD3 CDKN1A STAT6 SCRN1 FZR1 CDC37 CCL5 PAK1 AKT1S1 JAZF1 GLA KCNC3 MARCKSL1 CASS4 HACD4 SLC5A3 FGD4 GALK1 TCIRG1 KIAA1671 ULK1 EMP2 CD1B PKIB SERPINB1 NFE2L2 FHOD1 STK24 ANKZF1 PBX3 XYLT1 SLC12A9 ACTG1 EIF4E2 MXD1 ALOX5 RGL1 ATP6V0B ALDH3B1 ZBTB46 CDKN2A SSR1 ENTPD1 CSTA HNRNPH2 RASGRP4 KIAA0930 LDLRAD4 ACOX1 PLXDC2 PRCP NLRC5 LDLR LGALS9 RXRA KCTD17 PPIF FGR ATOSA STK38L NR4A3 RGCC PARVB SERPINA1 CNPY3 KCNK13 PSTPIP2 KCNQ1 GAS2L3 IL1R1 TOR4A RELT CHMP1B TMEM106C FANCI P2RY13 RNF19B MCM2 HDAC9 TMEM106A ICAM4 GSTO1 EHD4 FXYD3 LENG8 BLTP2 TLR2 DYNC1LI1 AP1S2 ZRANB2 SLAMF8 WSB2 KCTD12 SWAP70 TNFSF13B FILIP1L CENPT SLC6A8 REEP5 ANKRD22 FKBP15 EMP1 APOE SFMBT2 GMIP CIB1 UNC93B1 FCHSD2 RHEB PGGHG CLEC7A HPS5 FAM53C AP2A1 FCGR2B TMEM176A HDAC7 KRT6A RCC2 TRIO SMC4 RGS12 VMP1 SIPA1L3 SLC9A7 NPHP3 ARPC2 PTAFR ARHGAP22 ATP6AP1 M6PR NUDT3 FGD2 CTDNEP1 TIGAR ST3GAL6 S1PR2 FMN1 PRDX2 ABLIM1 ZNF507 PPP2R3B STK32C CSK PAM VSIR DSC3 TNFAIP8 CD40 MAL2 SEPTIN6 TGFB1 ATP2B4 COL8A2 CCSER1 EMILIN2 PIK3R6 IL1RN SLC16A10 EHBP1L1 PLEK2 PADI2 ETV3 DOK1 IL2RG IFITM3 INAVA GPR65 PTGER4 HSPB1 HIVEP3 ABR SIRPB2 ENG POMP STAG1 CD300LF ARHGEF2 ARID5B ARPC5 BLOC1S6 AHR PRKCH SLC8A1 WDFY4 PTPN1 NCOA4 MKI67 SIRPA CFP WHRN SLC2A1 PFKP NFKB2 SUSD6 RNASE6 RAP1A HRH2 TRPC6 RIPK2 KRT8 IL10RA LLGL2 SLC15A3 SPTBN1 ADAMTSL4 EDEM1 BRPF3 ARHGAP18 PLEKHG3 ZFP36L1 APOL4 DISC1 ATP6V0E1 AMPD3 MLLT6 ARPC3 PALM2AKAP2 SELENOP ZNF366 IGFBP7 TNFRSF10A SIGLEC9 ITGB4 GPRIN3 DSE ID2 WARS1 PDE4D CNOT12 SEMA3F CST7 TYMP CUL1 NDRG1 KAZN ALOX5AP NCKAP5L POLD4 CSF2RB SEC14L1 AIF1 KDM5B TRPM2 GSAP CD99 ITM2A NFATC2 CD14 TASL PERP GLRX PSAP PTTG1IP CD36 ATP8B4 ZNF385A ASGR2 TCF19 PPP1R15B DPYSL2 CEACAM4 ANXA1 SLC66A3 EVI5 EREG IGFLR1 SLAMF6 DMWD CX3CR1 LYSMD2 HAUS4 PPP1CA CD207 TOB1 CYTH4 PLEKHA7 HCST RAP1GDS1 LTBP3 PDIA3 VAV1 HSPH1 ITPRIPL2 GNAO1 ADM CD300A CALM2 LPGAT1 TAOK3 KLF10 MINDY2 GNA15 SACK1H B3GNT5 CTNND1 SUCNR1 JOSD1 GAA NFKBIZ GFOD1 CD3D CAPNS1 SLC49A4 MT1X MSN KLHL5 ALDH2 PTPRK SEMA4C SLC35B2 AKR1A1 GDI2 OSCAR CLIP4 FAR1 MYO1F SLC27A3 C1orf21 SEMA7A ZNF331 VENTX CIMAP1B S100B TCTN3 LRRC8C SERPING1 TPRA1 PSME2 CTTN SIGLEC10 ETV6 EZR FBXO6 CREBL2 UVRAG RIN3 CLEC11A FUT4 STAB1 POLE CEP170 AP1B1 EGFR GPR141 NRARP ARL8B BACC1 LCP2 MYADM COLGALT1 SEC13 RNASEK TLR7 LPXN P2RX7 PTPRS MFHAS1 LIG1 FHIP2B DDAH2 ZNF544 SIPA1 LACTB AGAP3 KCNAB2 SH3BGRL3 OPN3 ELF3 CLDN7 TMEM170B IL20RB NKTR FCGR3A MAPKAP1 ATP5F1E MCM3 SPG21 PRMT9 ADAM28 ZAP70 CRIP1 PIK3R5 NME2 DBNL LAP3 MCOLN2 PLXNB1 MEGF6 TAMALIN RTF2 SLC31A2 XRN1 PLEKHO1 SEPTIN1 ACTB MAN2B1 SUPT4H1 ITGA6 NAAA SMAP2 LRRC25 C1QB ZNF267 SLC37A2 CLEC4A ENGASE IL18 GNGT2 TPM2 NIBAN1 BMF MYC TPK1 PTRHD1 TBXAS1 MICAL3 CCNH OGFRL1 ZEB2 BEST1 S100A11 PDE4B DENND4A POLR2E IL6R NDRG2 CLIC1 BASP1 CRELD2 TUBA4A ALCAM GNAQ TLR1 EVI2A NCKAP1 PLIN3 PLAUR CIITA KRT14 MCTP1 IRF5 GPSM3 VIM SNX30 CD82 AFDN LMNA COX8A ARHGAP27 GNA13 CDKN2B SCIMP NCF2 GLCCI1 MCM7 KCTD5 MTHFD2 CASK MTMR10 NOL4L ADAM8 LILRB1 SNX8 RAB4B SLC43A2 CPPED1 GAB2 ARHGAP30 CD1A CST3 ZNRF1 DDR1 TLR6 STMN1 RASSF4 PPP1R37 CREBZF PLCG1 CD101 OGT FNIP2 ITPR2 LAIR1 SPOCK2 ITGA2 HGSNAT ALG2 MGST2 MEF2C STAC3 MAP3K2 CREB5 LAMP2 PPP1R13L SUSD3 SCAMP2 RFTN1 PDE4A FES SLCO3A1 C3 ABHD12 AXL ITGA3 TIPARP CFL1 VOPP1 SH3PXD2B SNTB2 PID1 TNFSF13 TGFBR1 PTPRF LRRFIP1 TLR10 BRD8 KMO TRIB1 IFI16 PNRC1 MEFV PSME1 MOB3B C6orf132 OCIAD2 BTN3A2 MEGF9 ATP11A PHLDA2 CD93 SMCO4 NOTCH1 SRA1 MRC1 OTUD1 OPTN EEIG1 GPNMB NPC1 CD300C LY96 FADS2 DDX21 SBNO2 DDOST PACSIN2 ACAA1 NOD2 NDUFA2 CXCL9 ST8SIA4 VAMP8 CYBB SPN ATP11B LIME1 SLFN5 PKP1 F13A1 IFFO2 PDK1 RNF130 CSRNP1 GRK3 APOBR GPX3 RORA BCL2A1 FOSB TESK1 CA2 RNF149 CHST2 RBM15 CANX PIK3AP1 ZNF516 MAFF ITGB2 C1orf162 NDUFV3 PGLS TNIK LAMTOR1 DLG5 SRC NCKAP1L RGS19 SIGLEC7 PLEKHO2 NCAPH2 TET2 MEF2A DEGS1 HBEGF P4HA2 CAPZB ABCC3 FOS BMP2K IL18BP RUNX3 FZD1 SFXN1 LAMP1 THEMIS2 NDFIP2 RBM33 MAP1S PLXND1 CLEC5A DENND3 NUP62 MKNK1 COMMD9 KLF5 GNB2 VPS41 MAP3K11 PLAGL1 SH3BP1 AOAH SASH3 DOCK10 NUB1 LILRA6 ACER3 ARL5B CYP2S1 ACSL4 CD63 C9orf72 EFNA1 SFT2D2 DUSP1 KDM6B NAMPT TPP1 CSF2RA ZFHX3 CXCL16 SEPTIN2 DUSP5 RUFY3 SYTL1 RNASET2 PER1 TTC14 TAP2 SAT2 GAS6 ZFYVE16 NLRP3 WIPI2 GLB1 LDLRAP1 SRGN APAF1 PPM1M ABCD1 N4BP2L1 RGS2 BID TPM4 CHCHD7 IQSEC2 CORO7 DENND5A CPED1 SRSF4 DOK2 CD80 PON2 TIMP1 FLVCR2 QSOX1 ETV5 CCDC88A TIPE2 IL32 GASK1B AHNAK TMEM9B CYBA IL1RAP GLIPR1 GADD45B TTYH3 LBH ATP8B2 ITPR3 CD74 DLG1 PHF1 ING5 TFEC UBA52 CORO1B COTL1 IL17RA COL7A1 PRR14 OTULINL PTPA NCK2 CMTM7 HVCN1 YWHAH ITGAX PIP5K1C LUC7L3 MBD2 SYNGAP1 EIF3L BACH1 LGMN SUN1 GRN EXT1 PEPD P2RY14 LILRA2 SEMA6B ATG3 SLC20A1 NECTIN2 C1QA DAPP1 ATP6AP2 NRROS KLHDC4 NISCH CTSS GPR108 RHOQ FTH1 SDCBP SLC25A19 TUBA1A OSM ZMIZ1 TP63 PRAM1 GPR157 STXBP2 ACAP1 MB21D2 HBS1L CD1E TRPV2 ATP5MC2 NKIRAS2 CNN3 CTSH MIF4GD FGL2 TSPAN15 SLC1A4 CLIP2 NECTIN4 BRI3 ARHGAP45 LAPTM4B MAP3K8 SELENOH GPR84 TYK2 SH3BP2 PDE1B NFKBIE SNX10 OSTF1 CFLAR ACOT9 MYO1G FHL3 METRNL PTGS2 APBB1IP ECHDC2 SOCS3 ARF5 LITAF DUSP6 SH3BP4 MGAT1 GNS LSR HK3 CD33 ATP6V1F GPR183 PKM FLNB CNDP2 PRKAR2B GPR137B RGS1 KRT13 SH2B2 SEMA4B ATF5 EEIG2 TMEM14C GRB2 RDH13 SFN NAP1L4 TK2 FAT1 ETS1 GAS7 MRNIP PPT1 ITM2B AMPD2 MARCHF1 SKIL SLC2A4RG NAGA PPP1R18 TMEM63A ZNF710 MREG DPP9 ADGRE5 JAG1 IKZF2 SNRNP25 RBM3 SH3BGRL EIF4A2 LAMA5 SRPK1 PHETA1 PER3 EHF ARSB PFN1 EGR2 MYO19 SNX3 NECTIN1 IL21R SKAP2 C1QC NEK6 PTGIR CPVL PBX2 CD48 MAPKAPK3 IRF6 CAT KHDC4 YOD1 TTYH2 KCNMB1 SMC6 BCAT1 VDR TUT4 LAMB3 MOB1B PTPRE TYROBP AVPI1 SH2B3 SULF2 A2M RUFY4 MALT1 CSF1R PSMB10 TNFRSF1A RNH1 PFDN5 LMO2 LTB MIB2 SRSF5 DLG4 TSC22D3 PBXIP1 SDC1 OAZ2 S100A14 DOCK9 NET1 IL1B TACC1 BCL3 CAPN2 FMNL3 PITPNA GPX4 CNN2 CD24 PTGS1 SAT1 CSRP1 TMEM51 PLA2G6 PRKACA CARD9 EPB41L2 SH3YL1 PPFIBP1 SCO2 CLIC2 LAT LYZ DENND1B HAAO FZD2 IRAK2 NHERF1 EPB41L3 TMEM150A ASTL GZF1 ZFP36 ARF6 ABI3 RHOA DSP ANXA5 EMP3 GNG10 MT-ND6 CAP1 PIK3IP1 LAMTOR2 IL4I1 KRT5 DGKA INF2 FERMT3 DOK3 CD6 SIDT2 ARHGAP31 CD68 SPTAN1 ARRB2 HADHA IKZF3 GGT5 BCL11B RMND5B PRKCA OXA1L THAP2 RFX5 ITGA4 MED13L ZBTB10 NFAM1 SLC2A6 P2RY6 RGS18 AGPAT1 CYRIB TIFAB NUPR1 WAS MYO15B POLR1F USP32 DOCK8 ITPKB TNS4 TPMT ARRB1 KCNK6 LRMDA KRT17 LILRA1 RCOR1 ANXA2 JDP2 RHOF ATF3 GLIPR2 MYL12A PARM1 CMTM6 PILRA SLA CCR6 PAK2 C5AR1 TLN1 RTN1 CTNS FAT2 PLBD1 COMMD5 DOCK4 REL RNF41 FCGRT ENOSF1 HLX CSNK1E ST3GAL2 THBD CEP170B CD72 GPC1 CKAP4 PLAC8 QKI MTUS1 ECE1 ADGRE2 CAMK1D PABPC4 TMEM14A PPM1F FPR3 LMAN1 FUT7 CELSR1 SH3TC1 TMEM109 PLCB2 HPS1 PPP1R9B SGK1 CORO1A PRKCD MBOAT7 TAGAP IFI30 CORO1C ADAP2 AREG SERPINB13 MAPK13 ENPP2 UBE2D3 S100A10 IRF8 KYNU COXFA4L3 SKAP1 SFT2D1 TBC1D9 CD300LB FIBP PLA2G4B TRIB2 MPEG1 VASP IL1R2 MTDH ZMYND15 PTPN12 TRIM36 BRD1 UBE2A CLEC10A OAZ1 SMAD3 HCLS1 C2CD2L TMSB4X RHOG NFKBID STARD8 PRKAR1A PREX1 LIPA UBE2E2 RAB5C AK1 LCP1 IFI27 S100A13 ZNF469 BLOC1S1 RILPL2 APEX1 RASSF2 MS4A4E TYMS MARCHF6 MS4A7 OGA STRADA SYAP1 TES PDGFB TMEM176B ZMIZ2 RAB8A SNX20 LAD1 PLEK NCF4 SIGLEC1 TAGLN EFHD2 TC2N CAPG MCM4 PHACTR1 MAP2K3 MRTFA RAPGEF1 NBL1 GSN MTSS1 LYN ARHGDIA SERPINB5 PICALM BCKDK DAPK1 FCER1G HHEX ADPRH ARGLU1 RASSF5 RCBTB2 ASXL1 ATP6V0D1 TNFRSF25 TOR2A PLCG2 ZC3H12D MS4A14 ARPC4 DUSP2 GRINA PPA1 RAB32 ETF1 INTS11 ATOX1 SYNGR2 MPV17 NFKBIA PTPRO CD163 ICAM1 ST14 EPS8L2 RAP2A DAB2IP ARPC1B MYCL LRRK2 TRABD FMNL1 TNFAIP2 RSU1 CCDC107 LSS RARA C19orf38 BTK JARID2 SERPINF1 ZNF83 STAT5A OSBPL11 NUDT16 PABPC1L PIK3CG KDM7A MANBA ITPK1 LMNB1 JAK2 ARL4C UBL3 IER3 HSPA6 YTHDC1 ACP3 KBTBD8 FTL ALKBH7 HERPUD1 CD302 NAGPA CD4 SUMO3 CHTOP CDC25B MS4A6A DENND2D TACSTD2 S100A6 LRIG1 SCARF1 APOL1 NCR3LG1 DHRS3 SDF2L1 GRAMD4 CLSTN1 TRAF1 PLEKHB2 HNRNPH3 MDK HELLS NQO2 ACTR3 STK17B PRRC2B PLXNC1 PWWP2B EEF1G ATP6V0C TMEM273 ISG20 KANSL1 IER5 GBGT1 UNC119 ARRDC3 LRRK1 PYCARD FUOM NIBAN2 CD200R1 HIP1 PALD1 CALR CCND1 GABARAP PNISR ENO2 FBP1 NUMA1 TAF10 LGALS1 FCMR DDIT4 ERP44 SNCA NCOR2 TNRC18 SERPINB9 ETHE1 ITGAM ADAM19 DENND1A RASGEF1B MTPN CKLF NINJ1 SPRED1 HMOX1 NFKB1 JUP NECAP2 TMSB10 MFSD1 ATP1B3 LY86 FABP5 DSG3 ROCK1 STX12 TIMM17A IL2RB FCER1A STX11 ITGB5 PLEKHG5 CD83 RASAL1 EVI2B SLC41A2 INSIG1 DAAM1 HES1 ITK GAB3 IDO1 IDH3G OXNAD1 MOB3A SEC24D SPI1 CCNL2 PLAU SEC23B PILRB NR4A2 HAVCR2 HK2 CISH FLNA STAT1 ATAD2B RAB24 DNASE1L1 ABCC5 GPR162 ACTR2 ATP6V1B2 CHMP4B TNF SORT1 ACTN1 MAP2K1 VASH1 TOMM34 PRMT2IP BHLHE40 VAMP1 LRRC8A HOOK3 RASGRP1 ANPEP PTPRJ NR4A1 MSRB2 TOR3A WLS GCA CCND3 GNAI2 MYO6 UCP2 TFEB DUSP3 MICAL2 CCR2 KRT16 KLF4 SLC8B1 AKAP13 PRMT2 SLC25A6 CD1D TPD52 NAGK DAG1 INPP5B AGPAT3 MACROH2A1 BNIP2 CPQ RASSF3 SAMSN1 GNB4 LAMP3 HIC1 MICAL1 LAT2 S100A16 ELMO1 PLD4 RHOC NAPA MAST4 CHKA FPR1 NDUFB2 SGK3 SERF2 HCK RALB SLC16A1 PSENEN RBM47 CD7 PCYT1A HIGD2A IRAK3 MVP CBFA2T3 LCK UBE2W RAB11FIP1 PPP1R15A CD96 OBSCN SAMHD1 ARHGAP15 MPRIP TFCP2L1 SPIB SYK BAIAP2L1 EIF4A3 PLCXD1 FGD5 FAM193B RP2 IGFBP4 PLSCR1 LST1 NABP1 ID1 BEX4 DBNDD2 MILR1 SCNM1 ZNF467 RAB12 CAMK1 FAM110A ARHGDIB PTPN9 RAC1 ITGA5 IL13RA1 CD53 LSP1 SERPINB6 ZYX CSF3R SLAMF7 DBI IFNGR1 VAMP5 REPIN1 NANS

Column: 41598_2025_89760_MOESM4_ESM.xlsx-mregDC-gene
Genes (1999): CHST11 EML4 PER2 NUPR1 TOMM34 DDX5 ADRB2 FOSL2 FXYD3 CD5 PGPEP1 CDC25B PRKCE RUVBL1 IGSF8 DLD MRTFA AFDN LPCAT1 DENND4A MAP2K1 PCF11 CD24 HOMEZ PTPN2 ARAP2 FHIP2B SMOC1 ST7 KRAS PPM1F IL7R VEGFA DHCR24 TXNDC5 REPIN1 BLVRB TPM2 ZBTB18 DUSP23 EMP1 KLF7 ZNF467 BMP2K ST14 EGFR VANGL2 BOP1 CD70 NUSAP1 LMNA TAP2 GAB3 CALR GPC5 TMX4 EPAS1 RAB29 DOCK9 ERICH1 CDC42SE1 PLBD2 AP1S2 AP1B1 LAMB3 HOMER2 SAMD9L SEC14L1 CMTM3 FARP2 CEP135 TMEM39A SLC15A3 PIK3R5 CMIP GTPBP1 LITAF DCAF6 HSPB1 AHDC1 HCK SLC41A2 RXRA ADAM28 ARL8B ST8SIA1 CDK2 SERPINB5 TMEM131 ANAPC16 LMTK2 CEBPD HDAC7 FAM193B ZEB1 SLC38A9 RHOC ITPRIP ASAP1 CSF2RA NFE2L1 LAMP1 SMARCA2 SPIDR LLGL2 TUBB6 ZC3H12D IL2RG SLC9A9 P2RY13 TAP1 HSD3B7 FNBP1 NISCH BASP1 SDC4 PCBP2 MTA2 BAZ1A MT-CO2 EEF1G SNX2 WBP1 DDX31 ABCB10 SLC2A1 CNPPD1 SH3BGRL3 MOCS2 MED12 LIMK1 SLC25A29 BMF ZNRF1 UTRN BEX4 EMILIN2 PIGG CCM2 EDARADD NDUFS2 SNX20 EMC2 CCDC85B TYROBP HLX TSLIG3B RAPH1 MYO5A SEC61B ARID2 KLF6 MVP TRIM25 CFP MYO1D C6orf132 LIMCH1 MGME1 BICDL1 NOTCH3 CST7 MELTF TTL TTYH2 SYTL1 LRP1 LRRC8A WDR44 PFKFB3 PVR MYO6 GLS CIITA SPECC1L CENPW CABIN1 SEPTIN1 TMEM14A FAT2 GSN MED14 TNFRSF9 EPS8L2 OSTF1 NBL1 EGLN2 ORAI1 PHF3 PIK3AP1 DKC1 JAK2 UBE2R2 ATF7IP TFCP2L1 KPNB1 ADORA2A ANKRD28 SH3BP5 SLC25A25 ADA2 GPBP1 SOCS1 HMGB2 SEMA4B COMMD2 SERPINB13 P2RY11 NMT1 SRGAP1 ITGA6 IFIH1 KLHL2 LRRFIP2 STX4 MTHFS COL1A2 PRDM8 LONRF1 KMT2C HDHD5 ZBTB7B APOL2 CTPS1 ENPP4 BCL6 SMIM14 EHBP1L1 CIC EFNA1 HSPA1A KRR1 GATAD2A BTG1 SPPL2A FAS NXT2 TRIM14 DUS1L PLA2G4C NOL12 RTN4 HLTF GRK6 MFN2 GIPC1 TUFT1 TRAF6 WWOX SEMA3F SIAH2 PELI1 PNKD ITGAL ANKRD12 TSPAN15 IQSEC2 TNFAIP8 FASTKD2 CREG1 MIS18BP1 USP12 CLCN7 DERL1 CLIP2 IZUMO4 SERPINB9 IFNGR1 MCM5 CD274 MMP25 SORBS3 DAPK1 STK3 DAPP1 CIB1 TRA2A CUL1 DAAM1 UBB KRI1 FYB1 FOXJ2 TCOF1 LSR ALDH2 INAVA ZNF296 TMEM164 ALDH1B1 UROD HMGN3 HSH2D SLC66A3 SULF2 GABPB1 TANK ZNF366 TRIM8 ETS2 SNX9 ITPK1 ADGRG1 TRIB1 TSC22D2 SOCS2 GPR183 KHNYN GRAMD1B GABBR1 METRNL NCOA3 SPIN1 XYLT1 LARP4 CDCP1 PLEKHO1 IGFLR1 OSGEP RABGAP1 TTLL5 RYK TNFRSF10A PLAGL1 BTAF1 RAP2A PARP12 ILK ATP5F1E RFTN1 MPZL1 RUFY1 HACL2 EFTUD2 CYSTM1 BACC1 DUSP22 CALCRL EXOC6B HEATR1 SUMF1 ZNF736 USP36 FRMD4A RIOX1 WHAMM PTBP3 ZNF75A TRPV2 SLC25A12 TNFSF13B LAD1 PRKCD XAF1 VPS29 GPNMB HM13 ICAM5 PPP1R13L MYOF VPS26B STAT6 AKIRIN1 SNX11 KLF5 MTHFD2 SEPTIN11 FBXO7 EBNA1BP2 GPX4 ACTG1 CBLN3 SKAP2 SNN SLC3A2 REL TANGO2 CLNS1A P2RX4 LIME1 ANKRD55 ARPC5 PPM1K ABCA2 CD40 FOXN2 MARCKSL1 ERCC1 TFDP2 PDK1 GPR141 RORA STRADA MAFK BACH1 SPAG7 DSC3 AHNAK TNIP1 SLC5A6 B2M FBRSL1 PTTG1 IL15 TOGARAM1 PDLIM2 RMDN3 MANBA NAPB NABP1 TMEM63A KYNU P2RY10 PNN ARHGEF2 NLRP1 STAG1 SLAMF1 IDH2 CPQ PLXND1 JOSD1 PPP1R9B POR EPB41L4A PIK3CA ARID4A IFNAR1 PLXNB1 HOOK3 LY96 SIAH1 SLFN11 TUBA4A ERRFI1 PRDX4 KDM3A TTC17 BIN1 LIG1 TOR1AIP1 VPS37B EOLA1 GRK3 XPO1 TIMMDC1 TSPAN14 RASA2 TBC1D9 TMSB10 RUBCN DDX39B CTTN LAMP2 CHFR EED LUZP1 MINK1 INTS8 ZNFX1 SYNPO MEN1 MTHFD1L TMCC3 PFN1 TSR1 ITPR3 ABCC4 DSP FSD1L NDFIP2 RGS1 VASP CELF2 ADM FBXO30 TRAFD1 TENT4B GPI MDN1 CHID1 RAB4B PTPRS CXCL16 RPP21 DOCK2 DRAM2 PALM2AKAP2 TGFBI C9orf72 MKNK1 MT-ND4L PRKDC CNOT10 KRT19 SREBF1 ARPC2 DENND5A TOM1 SERPING1 DPYSL2 PPARD MTMR10 ZMYM4 CST3 SEMA7A MGAT4A UBE3A DUSP7 PTMS PERP CCNI MCM7 FARSA SAT1 FUT4 BIN2 PISD LRCH3 TVP23A GSTP1 HK2 CLN8 IFI30 NFAT5 CLDN7 PDCD11 KIF2A LAMP3 SHOC2 NARS1 TIMM10B SHMT1 GTF2E2 CORO1B KRT10 PSEN1 RFX5 GOLGA3 CTNNB1 NOL6 SWAP70 NEK3 ETV6 MIMS1 ITGB7 CCDC9 GRWD1 SLC25A45 FAM13A ELOF1 PC FBRS CAMK1D TIMM13 LCP1 TOR3A DVL1 MSI2 ZDHHC18 CLIC2 HMOX1 TBCB CYBB PNP SUN2 TRIO DCAF12 RASA3 TRADD LARS1 WIPF1 BZW1 ALCAM RAB12 KCTD3 MBP MAT2A NOL4L PDLIM7 ABTB2 PPP1R16B HIGD2A HK1 STRIP2 MOSPD2 PRNP PTGIR HES1 CBX6 CDKN2B CHST2 PBXIP1 GOLM2 EXOSC7 TRERF1 SERPINB1 RALA ACOT13 CCDC66 BCL2A1 PAN3 LRRK1 IFNGR2 ZNF331 SLC25A39 ARPP19 ATOX1 PPP4R2 NDE1 SMARCA5 SLC35B2 CHMP4B CYTH1 SLC15A4 TMEM14C ECSIT KCNC3 MAPKAPK2 CCL19 RABGAP1L N4BP2 MARF1 TYK2 ANKFY1 CEP170 HECA ATG3 EVL MCOLN1 APC LDB1 MYL5 ELOVL1 HSPA6 PDE4D ATP6V1G1 EPHB3 ITPRIPL2 ZNF544 SH2B3 LLGL1 GABARAP SSH1 OXR1 FLOT1 SH3PXD2A MCUB ENO2 RAP2B TMEM176A P4HA2 TGIF1 GBP3 HEXA SELENOT PLEC TRPM4 MT-ND5 ERMARD DNAJB1 ABCC5 CLN5 C16orf54 ECPAS FOXP1 LEO1 DDX27 PXDC1 SEPTIN9 KCNN4 CKS1B DDI2 HES4 CXCL9 DDIT4 ANKRD44 SMIM12 NDUFS6 BCL9L IL16 CROCC PAK1 VAT1 LMNB1 KCNMB1 DNAJB11 RBM15 FILIP1L ACTR3 CSRP1 CCDC88C NBN ACTL6A MAL2 SYT11 MICALL2 PRKCH RNF114 TTF2 GDI2 CD2AP EIF1 CENPM CYTIP RNF145 TBC1D13 ATF3 KDM3B POGLUT1 MTSS1 SNX14 TRIM24 ZNF276 RSU1 TBC1D10C PIK3R1 CD276 DIPK1A MGLL F11R TBC1D1 PLD2 IKZF3 TTLL3 CD69 PAPSS1 PPP3R1 RBM28 SH3PXD2B GPR153 ARL6IP5 PLCXD1 TMEM150C S100A6 PPP1R15B IFI27L2 ZFTA ATOSA NDRG1 ACAD11 KRT15 MCM2 ICAM1 CLN6 APMAP ZNF516 CD84 SAP30 PTPRK APOL4 FAM43A NRXN2 ZNF267 ATF5 LNPK ATP2B1 MORC2 ALS2CL DGLUCY SH3KBP1 EEIG1 EZR PGGHG CIRBP ARAP1 RAB30 TTC19 AP1S3 MLLT1 TFCP2 MAGEF1 C19orf12 KLHDC4 RPAP3 SEPTIN8 TRPM7 AKT1S1 APIP BICD1 COLGALT1 PTGES2 SLC35A3 PARP4 WDR33 ATP6V0A2 MBD1 UBAP2 LYN L3MBTL4 SELENOP MTMR9 FGD2 SYMPK MKI67 NMRK1 LY75 PTGR3 ZFP36L1 EXT1 CDKN2A GNB5 RNASEK HAPLN3 PHF1 ADTRP STX3 CFAP298 IER5L DNAJB6 PDE6D HMCES DMWD PLA2G4B PDGFC ABCD2 MMD C1RL FBXW5 KCTD9 SBNO2 GEMIN7 RHOG OXNAD1 AFTPH UBALD2 CASP7 RNF19B CCR7 TBC1D10A NT5DC2 RASSF3 RAC1 SFT2D1 FBXO6 SRSF7 PPM1B SLC2A3 EIF4EBP2 PSMB10 WDR1 RASSF4 MOB1B DNAAF9 TMEM185A PITPNA CD1E SYNE2 DCP2 CCNG2 GBP1 HOPX B4GALT5 RNF115 ZFAND2B CEP350 PDE4A IL10RA ANKRD37 RTEL1 SLC2A4RG ABI3 PPP6R1 IL21R SMAD5 ARID4B IRF2 EIF4EBP1 KRT5 MLXIP CCSER2 PSEN2 ST3GAL5 PDCL3 FLOT2 CFL1 TAF5L MARCHF7 ZNF783 KCNN1 BATF3 DIAPH1 PGLS JARID2 FARSB USP54 FAT1 ITPRID2 SCPEP1 TBCEL DDX39A SUCLG2 GADD45A CYRIA GPATCH4 NOTCH2 VSIR PQBP1 MAP2K4 SESN3 PLOD1 SLC6A6 ANXA4 SLC38A7 ZC3H7A CEBPB CSNK1G3 MAF CD99 NEK6 PRKAB1 ACP5 ACOT9 HSPA1B SYNPO2 HP1BP3 EPM2AIP1 COX7A2L NECTIN2 ARHGAP10 SRD5A1 EPOP SCAF11 DSG3 RAB9A USP21 NUP155 UBE2E2 SLC7A5 IL1R1 STMP1 MDM4 SRFBP1 MPPE1 TMX2 PIGC CSF2RB FAM168A GRHPR CTSZ SMYD2 EBF4 TP63 DENND2D WNT5B SLC43A2 RIC1 TAMALIN ZNF121 MLKL PPP1R12B WDR74 FBXO11 IL1RN VAV2 UQCC2 NR3C1 PLGRKT NINJ1 IKBKE KRT16 PCNX3 GNPTAB PLK3 PNMA1 BLZF1 UBXN1 ALG3 ATP2A3 PI4K2A ATAD2B SNU13 NCAPH2 PIK3CD ZBTB46 NRP2 JAK3 CD46 LSG1 LSP1 ABCD1 IRF2BPL IRF6 BTN2A2 ANO9 C2CD2L NHERF1 TRIP12 LIMK2 NFKBIE BAZ2B RACK1 IVNS1ABP PYM1 TMCC2 SLC44A1 ABCA7 GRAMD1A ITPKC CLEC16A VRK2 LBH STARD7 KIAA1217 ANXA3 SLA SINHCAF RELB PARP14 BIRC2 MYO19 FKBP15 MT-ND4 PTK2B RASGRP3 CSRP2 LIG4 RP2 MT-ND1 ZNF507 IER3 DUSP5 MCM4 MAP3K13 POLR3D TEN1 CHD7 MAST3 ODC1 IMP4 ERBIN PABPC1L ANKRD33B S100B PIK3CB TMEM123 NOP56 LRRC8D RAB8A OSER1 PLXNC1 CHD6 GRN CDK17 SPINT2 CAT INSM1 TIFAB MAP2K3 DEPP1 TCERG1 OPN3 GPR157 TNIK ATP13A3 CNN2 RARA EFHD2 CLIC1 ACVR1B GLUL MYO9B PSME1 DUSP4 ST3GAL2 CYB5B ZNF260 SLCO5A1 GLB1 ETV3 SLC44A2 RC3H2 SRPK2 GADD45B SRPRB TRAF5 LPCAT4 KDM5A RGS14 MED11 CBFA2T3 JAK1 KCNAB2 FYTTD1 NET1 UBE2E1 TMSB4X RRP1B IGF2BP2 PTGFRN CD86 M6PR OSBPL9 CTDSP1 ARAF RHCG INTS3 CPNE1 TAGAP CYBRD1 SUN1 ALG2 CPEB2 TSPAN33 TNFRSF25 ADPGK TRPS1 EPPK1 LPP PHC1 SCD ALOX5 MBNL1 DELE1 LPAR6 NCLN GPR160 TTLL12 ACHE PTK2 MED28 XPO5 ZNF581 TBC1D22A SLC7A11 RUVBL2 TMEM176B RNF44 IFI27 FASN NFKBID SLC2A6 EPHA2 ADAT2 DCK SYVN1 ZMIZ2 SELPLG S100A4 SLC12A7 ITGA3 ARRDC1 OAS3 SAR1B RBM38 IL20RB TPST2 PRDX2 RAPGEF2 S100A16 STAT5A MED13 PA2G4 MAST4 KDM2A SPP1 NAPRT ZNF83 TSPO TOR1AIP2 LAPTM4B CTSB ZBTB24 BAG1 KDM6A SFN PRKD2 TENT2 SHISA5 S100A11 ATP5IF1 VPS13C UBD TRIP6 AGTRAP RRAGC TANC2 RPF2 CD58 DSG2 NCKAP1 UQCRC1 ST3GAL6 ST3GAL1 PEA15 RAB11FIP4 DDX6 SYNGR2 IRF1 SHTN1 UBE2Z MAP3K8 UGCG SPIB CD82 DDIT3 EIF4E2 TNFAIP2 POU6F1 RAI1 IL4R BAX AMFR AQP3 LBR SIRT2 SAMD14 USP24 NCKIPSD RNF111 RAMP1 FGD3 PCBP1 CHD3 RAB10 TXNRD1 ARHGEF7 OTUD3 KLHDC2 FOXN3 PTPRF GPR132 NCKAP1L SECISBP2L DDR1 SUB1 GCLC ATXN7 FNTA DNAJB14 ATXN7L1 TNIP2 MTDH DNAJC15 DYNC1LI1 NSMAF ANTXR2 VOPP1 WSB2 IRF4 RELT FMNL1 DHX58 POLR2B POLR1A LMAN2 SLC1A5 WDFY2 TXLNA ABLIM1 REXO2 LPAR1 KLHL6 SLC9A7 FSCN1 SAMHD1 ZYX IFI16 IDO1 ZMAT1 SLC22A23 ANXA1 ATP11C ERF NFKBIA DEAF1 CCDC88A PIK3CG RIN2 SPOP SRGN TRAF1 BIRC3 TNFRSF1B POFUT3 TRIM65 ZBTB38 PRCP BMS1 CLUH UVRAG NECTIN4 DNMT1 RUFY3 HIVEP3 MCM3AP YOD1 GOT2 RRP15 DIS3L2 MGRN1 GCSAM MREG NSF HDAC4 RIOK1 MAP4K4 PER3 TRIM38 GUK1 SLC25A37 CTTNBP2NL SUSD6 DDX1 SIRPA ARPC4 TMEM106C GPR171 BAG6 ADAMTSL4 CEP68 PLCL1 LYST SPINDOC MED13L L3MBTL3 IRAK4 AP2A1 TBCD HSPA9 VWA8 TAF10 ARHGAP22 PSD4 MTA3 FAM117A PRXL2A NECAP2 SLC20A1 ANXA7 ELF3 SAMD8 ATF4 PPAN RASGRF1 ILF3 UBA52 ITGA4 LMBR1L UCP2 TEDC1 GAB2 ADAM15 STXBP3 POLE CYB5A COL7A1 KRT6A COMMD1 LGALS9 CKLF RAB24 SACK1H ABCG1 PPP1R12A AGAP3 EPSTI1 NUMA1 MLLT10 ERAL1 CALU PLAAT3 CRLF2 ABL2 TTC39C HSD17B4 NRP1 ATP1A1 PHF21A PMF1 CTSH PHLDA1 TNFRSF11A NEU3 LGALS2 TRIM29 PCGF5 BCL11B MIF SAMSN1 REEP5 STX10 S100PBP TNS4 PIEZO1 SLC43A3 OBSCN SLC37A1 IL4I1 CEP170B CD14 PTPRJ PATJ SLC16A1 SPG11 DSE RBL1 SENP1 LONP1 LDLRAP1 EPHX1 BID RNH1 TSPAN17 TEX2 MNDA NRIP1 EBI3 C2CD5 CREBRF MEGF6 GLIPR2 GRINA HEBP2 CREBL2 IL13RA1 TUT7 VAV3 CD9 CTSD C6orf62 PGRMC1 LGALS8 EIF3B IKZF1 PHKB TECR CDKN1A SERTAD2 ARHGEF1 TSPAN13 NETO2 MYB ITFG1 MYO1G GPR107 MYC CD80 IGFBP7 SIL1 BMAL2 LGALS3BP STK4 SKAP1 CERS6 MPC1 MCM6 CAMKK2 JUP ATP8A1 MTUS1 NIBAN1 RABEPK RABGGTB NIBAN2 RNF150 FADS2 PDXK SEMA4D OTUD5 TAPBP DDX60 ZFP36L2 S1PR1 PRR14 SNTB2 CLDND1 POLD2 MAFB RBMXL1 KRT13 RPRD1A H1-4 CD109 FRYL DOCK10 RNF149 SPTAN1 MTHFD1 RBBP9 DCAKD CCL22 ITGB4 TP53BP2 ARHGAP4 NPFFR1 VIM SH3GL1 CRIP1 CDK4 IL6R NPC1 H2AZ1 NAB2 TRABD2A GNG5 ENO3 KDM2B EPS15 PTPN1 ROBO1 SFXN1 SLC30A9 ISCU TLCD5 KLHL21 LGALS1 KAZN GNL3 MCM3 KRT14 ARHGAP45 MRC2 MYBBP1A PDLIM5 RNF144B SESN1 ASMTL THEMIS2 TUBA1C ACACA MAPRE2 RRP12 TGFBR1 CITED2 GPC1 SIRAL2 AHCYL2 BLVRA SMAP2 WIPI2 TUT4 ABCB8 NDST1 OCIAD2 TMEM131L KYAT3 PTPRE PIAS2 MDM2 PMAIP1 ZBTB10 CENPP TDP2 ADAM19 LDLR MAFF MBOAT1 SLC20A2 PMVK USP53 EGR1 ATL2 CDYL2 BCL3 SSRP1 ARL5B GPAT4 KMT2A SERPINH1 ARL14EP GLRX VPS8 MAPK8 TRAPPC10 GANC BAG3 DLGAP4 CCNYL1 SLC31A2 SPPL2B TBL1X LCOR JADE1 ARF5 SPATS2 SPECC1 EXOSC2 TYMP NHSL3 LACC1 NUP62 PIAS1 MT-CYB ANKRD13A KLHDC7B PKP1 ATP6V0E1 RAB8B WDR77 IP6K2 TRMT1 SPI1 SPRED2 PDPK1 CD83 TNFRSF21 LRP8 FAM135A CREB3L2 CHST7 SERINC2 CLPTM1 ILRUN AUTS2 PRDM2 DHRS3 ID3 HMSD HMGCS1 MIDN TXNDC11 TBC1D17 EXO5 HPS5 SEL1L3 ENOSF1 ERAP1 ZNF608 GOLGA8B CENPT THBD NUCB2 AKAP13 CEP120 DBNDD2 CPSF3 TACSTD2 ACER3 PGRMC2 RDH11 PXK FUT7 MOB3C MAP4 SH3BP2 MPRIP GNAQ UBXN11 IRF8 ANKRD10 SH3BGRL RHOF NUP98 FLT3 CCDC28B ZMAT3 WDFY4 MTHFR MB21D2 CARHSP1 ZMYM6 SMNDC1 RERE RAC2 SPTSSA POLI SLC12A6 PRMT3 PLCG1 ANXA6 SCO2 GAA CKAP4 LTBP3 NME1 TIMM44 TNPO1 ACAP3 ARL4C DENND4C SGK1 MAP3K4 TMEM268 LDLRAD3 EIF4G3 DOCK5 TDRD7 TYMS PPA1 PLEKHG1 ADAM12 CFLAR COA1 PRDM4 ST8SIA4 N4BP1 APPL1 EIF4G2 ARRDC3 CASP3 TUBA1A DCTN2 TICAM2 PTPN22 CYB5R1 BCL11A CRYBG1 DRAM1 CLEC2B CUTA ARRB2 NDC1 RAB5B YES1 VPS41 PKD2 ITSN2 POLA1 POLR1E CBLB PRMT2 UBAP1 NME3 NCCRP1 SDC1 MYO9A VMA21 DNAJA1 S100A14 COTL1 GRAMD4 IER5 CAPN2 NFKB2 ZHX2 MARCKS TMUB2 HMOX2 CCND3 EDEM1 NFKB1 TOR4A PPFIBP1 THAP2 PM20D2 CLIP4 SMAD3 MICAL1 ERGIC1 C3orf18 MAPK13 S100A9 OGFRL1 HINT1 ARHGEF10L HPS1 LANCL2 RASSF2 UBE2A TRAF4 DBNL S100A2 RNF187 NAA25 GCA TRIP10 NUB1 LAIR1 PKN2 DDB2 SUCO RDH13 CCNH CIMAP1B NR4A3 GRSF1 VMO1 GINM1 SH3YL1 TBC1D7 DAG1 NOTCH1 MT-ATP6 SRRM1 BCL2L11 CLDN1 EHMT2 CALM3 RGS13 UBE2W POLR3E LTB4R PDCD1LG2 PLEKHG5 ENOX1 LAT ZDHHC7 ITGA2 PRKACB NXPH3 CD151 LCP2 MACROH2A2 RAB11FIP1 COX17 GBP4 RRP1 CHD2 STARD3 CLCN5 AOC1 MGST2 NF2 ACTB TRAF3 BAIAP2L1 LZTS2 ERO1A ATP2B4 CTNNBIP1 SGK3 GNL1 HDDC2 ZC3H7B RAPGEF1 MT-ND3 CMTM6 NUAK2 IMPA2 RALGDS HOMER3 ROCK1 FAM89B RUSF1 MYL6 QTRT1 TNFSF10 AP3D1 LMBRD1 FXYD5 DEF6 PPCDC DPP9 CASK H2AJ IFRD2 CTSL SAP25 CNTLN PLP2 TFRC MT1X PACS1 VMP1 TACC3 VAC14 P2RY8 GPR137B LPGAT1 PUS7 CEMIP2 REST OGA EBP SF3A1 ZBTB33 MBOAT2 YARS1 ID2 DAB2IP TAOK3 AACS FOXO1 ASPH DNHD1 PATL2 SLAMF7 MMP14 TAF6 TBC1D4 SEPSECS SYPL1 CYP2S1 ADGRE5 SKI DLG5 GSR ARID1B POLR2E UBE2F MOB3A ITGB1BP1 PTRHD1 AGPAT3 MOB1A CA2 HPS4 B4GALT3 MAP3K14 KRT17 MAPK6 PLEK SCARB2 SRM CARD11 ADAM8 EMP2 CCNL2 MUC1 JADE3 STMN1 SLC29A1 NDUFV2 MLEC MYEF2 PREX1 GFOD1 ARHGAP31 ITGB5 PLAUR ABL1 RGCC MIB2 H6PD OGFOD3 NT5DC1 PLEKHG3 PIK3IP1 FCHSD2 FMNL2 WNK1 HIPK2 PSD3 NAV1 MOV10 APOL6 CALCOCO2 SPTBN1 MAP3K1 TUBB TBC1D14 HIPK3 LYZ RIPK2 GFM2 DAZAP2 B4GALT1 SLC6A12 LACTB FOS RRS1 MTMR4 CCDC88B PSTPIP1 ZMYND15 TOX4 CHKA CYTH4 ARHGDIB MCOLN2 TES ID1 AK1 LAP3 BET1 PLEKHM3 KDM4C LIMD1 CLCC1 MT-ND2 DNTTIP1 RGS12 ACTN1 RCN1 CAND1 TPST1 BRIX1 HACD3 LAMA5 SPPL3 N4BP2L1 CYLD PPP4R1 ALPK1 PRKAR2B ELOVL7 CD200 BZW2 PNRC1 COL9A2 COMMD4 CDC42SE2 MALT1 TREML1 ZEB2 TRAF2 TRIM44 TIGD2 LAMTOR3 C1orf54 SLC6A8 PYCARD EPN1 IDO2 PPP1R18 TBC1D8 PSME2 CD74
